Source: Rummagene, which extracts columns of genes from supplementary tables. Genes are given as human symbols even where the study used another organism, and not in the table's order.

Genes (12): CXCL1, CXCL8, ELANE, IL17A, IL18, IL22, IL5, IL6, IL6R, MMP9, MPO, OSM
Column: aair-12-42-s001.xls-aair-12-42-s001-Supplementary_Table_S1_The_lower_detection_limits_of_ELISA_assays_according_to_the_mediators
Caption: the concentration of total protein. The sensitivity of the ELISA assays is presented in **Supplementary Table S1**  Supplementary Table S1The lower detection limits of ELISA assays according to the mediators

Paper: PMC6875473
